Paper: PMC13102105
Source: Rummagene, which extracts columns of genes from supplementary tables. Genes are given as human symbols even where the study used another organism, and not in the table's order.

Column: v1.xml-Table_1-Gene
Genes (26): ADAMTS7, AIG1, ANGPT1, ANO1, CBFA2T3, CCDC134, EDN1, ELN, FBN1, FGD5, FLNB, GATA2, HAS2, MASP1, NOC3L, NRBF2, PCSK1, PRDM6, SMG6, TBX20, THSD4, TNRC6B, ULK4, USP15, WWP2, ZNF827
